Paper: PMC4412843
Gene lists read by software from the paper's tables and supplementary files (Rummagene). Names were converted to human gene symbols, whatever the organism studied; row order is not kept.

Column: v1.xml-Table_1-Unnamed_0
Genes (10): DCN LOX LRBA MMP1 MMP13 MMP2 MMP9 SEMA3A SERPINH1 TIMP1
